Source: Rummagene, which extracts columns of genes from supplementary tables. Genes are given as human symbols even where the study used another organism, and not in the table's order.

Genes (522): NQO1, ANGPTL4, RLN1, APOB, MAPK9, IGFBP4, PTEN, SST, ADRB2, PEPD, ACTG2, INSL4, PF4, FOXA2, IL37, LMNA, MCF2L2, HAMP, SRA1, HSD17B1, BNIP3, XPA, COMT, RUNX2, IL1B, FLNA, IRS1, NOS2, HNRNPD, MYH9, INS, CTF1, SLC2A4, TBC1D4, SERPINA12, PIK3CA, IGFBP3, LEPR, ZBTB16, FLT1, HSD11B1, INHA, CD40LG, MYH11, GATA4, NEIL2, CRH, NR5A1, DKK3, NID2, WNT8B, ATF4, ADIPOQ, CALR, MTHFR, MAPRE1, SLC2A1, PPARGC1A, YAP1, AIFM1, S100A9, KHDRBS3, ACACA, DRAM2, JUNB, HMGCR, KLK3, SRD5A1, FSHB, FGF12, ADA, SOD1, MMP1, CYP17A1, VDR, NAMPT, GHR, PROK2, AOPEP, GCG, MUC5AC, C4BPA, PCYOX1, ADAMTS19, PIK3CG, GPC4, FTO, ESR2, LPIN1, AQP9, SOCS3, FSHR, IL6ST, TTR, HSP90B1, TIMP1, INHBB, HSD3B7, HMGB1, ADIPOR1, APOA1, CGB5, SERPINF1, CPZ, FGF13, MDH2, LDLR, MAP3K4, KCNQ1, FZD3, PKD1, PKM, LMNB2, MDM2, PDGFRA, IRS4, TNF, MRO, PKN2, MTNR1A, ADM, BRCA1, DNAJB1, HSD17B13, TGFB1, CASP9, CYP3A7, CTLA4, TMEM150B, GC, APLN, TNFRSF25, PLCZ1, APOC1, CCK, CPB2, STXBP1, SLC12A8, ACTA2, RPS6KA1, GZMB, ZNF410, SCD, GPER1, IL10, FLOT1, IRS2, TF, CPT2, ERBB4, C9, CD163, NR4A1, GYS2, LBP, MAPK14, HIF1A, GIP, CDX2, TNFRSF11B, SERPINE1, SIRT1, PCSK9, PEX3, MMP9, CHI3L1, CCL2, IL18, NPR3, GHRL, APOE, HSD3B2, OAZ3, CPT1A, WNT3, TNFRSF1B, GATA6, MMP8, PIK3R1, TGFB2, ADAMTS1, LPO, SERPINA1, ARID4B, ACTB, GLP1R, PDCD4, FAAH, FOS, CEBPB, CD74, OMD, WT1, FGB, APOA4, FADS1, AGT, PLGRKT, AR, ENHO, LPA, APC, RLN2, MTCH2, PLA2G7, POMC, SERPINC1, IL27, PYY, FBN1, HMGB2, AKT3, FOXO3, FMR1, IL23A, ADRB3, RHOQ, POLD3, TLR8, FNDC5, LHB, GH1, HNF1A, STAT3, FABP4, CD36, PTGS2, GDF9, IGFBP1, BMP15, APLNR, SULT2A1, CAPN10, STK11, ACTG1, PRL, BMAL1, LIPE, HLA-A, ACVR1, GPT, MIF, BDNF, CYP1A1, GHRH, MMP3, RETN, PPP1R3A, IL2, GSTM1, C4A, SORBS1, FZD5, NR3C1, FASN, GSK3B, BGLAP, CYP19A1, IL17A, INSR, LIPC, IDE, CD14, SPTLC2, CHGA, NCOR1, IGF1R, FBN3, BCL2A1, ALDH3A2, CHPT1, HSD17B6, CCN1, MTNR1B, HAPLN1, CLOCK, KRT18, FADS2, PRDX2, MKNK2, AKT1, TP53, ARHGAP4, F13A1, SPP1, SREBF1, ANGPTL8, B4GALT6, BAX, HLA-DQA1, STAR, ANXA5, TPO, SUOX, PTX3, VIM, AKR1C2, PGR, HSPE1, TLR2, NFKB1, IFNG, WNT5A, UGT1A1, PON1, SOD2, CR1, AKT2, GDI1, KISS1, HSPA5, CAPG, REN, DNAJB14, FAS, XDH, PLAT, PTPRC, UCN2, UCP2, CXCL8, CD28, NFE2L2, FGA, ANGPTL2, CYP2R1, MAK, GSTT1, KEAP1, MUC1, CGA, PLCB2, TPST1, CASR, HMOX1, NPY, STS, LOX, RAB5B, IL6, EBF2, DIRAS3, CYBB, SLC18A2, MAPK3, MTRF1L, RBP4, SHBG, HSD3B1, FABP1, LPL, EGFR, APOLD1, APPL1, LYN, FUBP1, IGF2, ITLN1, ABCA1, NDST1, CAPZA1, EBI3, TCF4, CYP11B2, PDE3B, HLA-DRB1, NGF, HDAC3, IL1A, PLCB3, FEM1B, IL12A, SERPINH1, S100A12, FGG, ARHGAP9, AGER, AKR1C3, OXT, DHRS9, ENPP1, CD9, IGF1, PIN1, TPI1, GSTA1, CFL1, DENND1A, HMGA2, CXCL10, ALOX15, IL5, KL, GRHPR, CYP1B1, MTR, BGN, CYP21A2, LY6E, PGRMC1, FOXO1, LHCGR, IL33, SVEP1, CYP11A1, CD4, POLR1B, PTH, VEGFA, NPPB, FBLN1, PI3, ALDH1A3, F5, ADAM12, ZP4, ERBB2, PPARG, TACR3, SQSTM1, TNFRSF1A, RASGRP2, PIBF1, SGTA, IGFBP2, INSL3, PAFAH1B1, JUN, HOXA10, PROK1, SORCS1, IL1RN, GNAQ, MMP26, FEM1A, LCN2, PNPLA2, SMC3, TM4SF4, OGT, PPARD, MEP1A, LEP, ANXA2, PAX6, PRDX1, GNRHR, INHBA, THADA, ESR1, F3, DKK1, TOX3, SRD5A2, WNT7A, IGF2R, HP, KNG1, MMP25, INSL6, HSPB1, ANGPTL1, SFRP5, FCGR1A, AMH, UCN3, SRF, UGP2, YWHAQ, LUM, DRD2, LIF, ICAM1, DUSP1, RHOG, ADIPOR2, TAGLN, H6PD, GSTM3, ITGAM, CRP, SET, HTR2C, EDN1, GNRH1, IAPP, EPHX1, DACT1, DPP4, MMP2, ATP5F1B, HSPA6, PECAM1, LRP5, FST, TNIK, ORM1, MAPK1, RARRES2, MAOA, SH2B3, VEGFB, KRR1, KRT8, RAD50, COL8A1, TCF7L2, POR, NUCB2, THBS1, RASGRP1, C3, GJA4, CTSD, ACE, SLC30A8, HFE, AMHR2, GSTP1, SLC7A10, POLE3, CALCA
Column: 41598_2020_71418_MOESM2_ESM.xlsx-merged_disease_names-geneSymbol
Caption: Supplementary Information 2

Genes (31): PPARG, TNF, TGFB1, TIMP1, APLNR, HIF1A, NOS2, UCP2, GCG, PTGS2, IGF1, SOD2, INS, HP, FASN, EDN1, LEPR, POMC, CYBB, LEP, CD14, CRP, TLR8, MAOA, GSTA1, ADIPOQ, APLN, IGFBP4, ICAM1, SOD1, HMOX1
Column: 41598_2020_71418_MOESM2_ESM.xlsx-VENN-GENE
Caption: Supplementary Information 2

Genes (12): FOS, TNF, DRD2, FMR1, SERPINA1, CRH, NPY, CD9, CRP, MIF, MAOA, OXT
Column: 41598_2020_71418_MOESM2_ESM.xlsx-VENN-Unnamed_1
Caption: Supplementary Information 2

Genes (288): CCL2, GSTP1, PTH, FASN, SOD2, STK11, GHRH, HTR2C, HIF1A, PLAT, CASR, PLCB3, FABP1, GHR, RLN2, MAP3K4, MMP3, ACTB, CYP3A7, FSHB, KLK3, SRF, PPARGC1A, DNAJB1, INS, FADS2, MYH9, LDLR, HLA-A, RAB5B, CD14, GNRH1, SRD5A2, STAT3, CRH, BRCA1, INSR, C4BPA, APOA1, GNRHR, CD4, HMOX1, CALCA, CXCL8, TLR2, ANGPTL4, IGF2, ACTG1, TIMP1, TNFRSF1A, AIFM1, FZD5, LIF, RHOG, IGF1R, CPT1A, PTPRC, AKR1C2, PF4, RAD50, MUC5AC, VIM, SPP1, IGF1, HMGB1, POMC, HSP90B1, TGFB2, CYP1B1, ACE, ITGAM, HMGCR, ZBTB16, C9, C3, PIK3CG, HSD11B1, HMGA2, MAPK3, MMP1, MDM2, PLCB2, IL6, HNF1A, AR, BDNF, TNF, YWHAQ, APPL1, CALR, RLN1, FSHR, WNT8B, FOXO3, TLR8, IAPP, IRS4, MKNK2, GLP1R, FABP4, GSTA1, AKT3, PTGS2, PRL, CYP1A1, CD9, IFNG, FAS, NR3C1, CD36, APC, REN, KL, BNIP3, DRD2, NGF, PYY, ACACA, HSPB1, CR1, ALDH1A3, LCN2, GIP, VEGFB, IL17A, SULT2A1, MTHFR, FOXA2, CD74, NQO1, PIK3R1, ATF4, MMP2, LHCGR, IL18, ADIPOR2, EPHX1, IL2, NFKB1, TNFRSF11B, DUSP1, HLA-DRB1, RASGRP1, FOS, LYN, CFL1, FOXO1, CCK, CD40LG, EDN1, FLOT1, CASP9, PDGFRA, IL23A, TBC1D4, ALOX15, IL12A, LPIN1, MAOA, AKT1, ESR2, FLNA, NR4A1, CPT2, SST, LIPE, WNT3, LRP5, MAPK1, SQSTM1, ICAM1, MMP9, FGG, PPP1R3A, IL37, RASGRP2, LBP, SIRT1, IGFBP3, CTSD, KNG1, C4A, BAX, SLC2A1, ADRB3, GNAQ, ADIPOQ, AGT, GATA4, THBS1, TGFB1, KISS1, LEPR, GYS2, ERBB4, OGT, MAPK14, GSTM3, JUN, PAX6, ADRB2, CD28, JUNB, IL33, LEP, SLC18A2, PDE3B, PPARG, CTLA4, IL1B, UGT1A1, PECAM1, FLT1, MTNR1A, GSTM1, TCF7L2, GH1, RHOQ, OXT, LUM, IL6ST, MTNR1B, SORBS1, TP53, WNT7A, ADIPOR1, NPY, NOS2, NAMPT, LPL, SOCS3, GHRL, GSK3B, IDE, BCL2A1, CEBPB, LMNA, CYBB, AKT2, PPARD, TACR3, PIK3CA, IL1A, MAPK9, ACTA2, FZD3, NFE2L2, PTEN, IRS1, IL10, GCG, SCD, SOD1, FCGR1A, UCN2, VEGFA, KEAP1, SREBF1, ADM, PDCD4, ACVR1, S100A9, PKN2, APOE, SLC2A4, RPS6KA1, EGFR, IRS2, ERBB2, INSL3, IL5, TNFRSF1B, PKM, HSPA6, APLN, APLNR, GZMB, HLA-DQA1, VDR, CXCL10, TF, AGER, UCN3, SERPINE1, CGA, F3, ESR1, WNT5A
Column: 41598_2020_71418_MOESM2_ESM.xlsx-Case_B1_kegg-Gene_symbol
Caption: Supplementary Information 2

Genes (131): PRDX1, GSTM3, GSTA1, PIK3R1, ADIPOQ, ANXA5, IL1A, FADS1, F13A1, HDAC3, LEP, AR, CXCL8, INSR, KNG1, HLA-A, MMP3, ABCA1, GCG, TIMP1, LIF, IL10, TNFRSF1A, FABP4, LPL, CPT2, CD36, GSTM1, LCN2, VEGFB, IL12A, SERPINA1, APOA1, CXCL10, SERPINE1, SREBF1, IRS2, ANGPTL4, TGFB2, LBP, HIF1A, FOXO1, NFKB1, FABP1, ICAM1, MAOA, MMP1, PDCD4, F5, IL6, APOE, SOCS3, PAX6, MMP2, SLC2A4, SOD2, STAT3, TCF7L2, LIPC, IL1B, GSTP1, IL1RN, APOB, PPARG, CYBB, HMOX1, MDM2, VEGFA, BRCA1, MMP9, TNFRSF1B, IRS1, FOXO3, HLA-DQA1, DPP4, AKT1, ORM1, CDX2, CCL2, PECAM1, PF4, NCOR1, IL33, CD9, NOS2, PTEN, SULT2A1, VIM, ANXA2, PTGS2, CAPZA1, IL23A, CEBPB, KEAP1, IGF2, ITGAM, TF, HSP90B1, HMGCR, FGG, IDE, MIF, PRDX2, RARRES2, FLNA, POMC, FGA, FCGR1A, JUN, ADRB2, TP53, MUC1, THBS1, JUNB, TGFB1, CPT1A, PPARGC1A, ALOX15, FGB, SOD1, FOS, CFL1, IGF1, AGT, TNF, HLA-DRB1, IL18, IFNG, IL17A, CYP1A1, INS
Column: 41598_2020_71418_MOESM2_ESM.xlsx-Case_B1_reactome-Gene_symbol
Caption: Supplementary Information 2

Genes (284): FLT1, LIPE, ADRB2, PIK3CG, CYBB, FZD5, C3, GH1, HLA-DRB1, S100A9, IL1B, TACR3, KCNQ1, ALDH1A3, LRP5, HTR2C, KEAP1, INHBB, UCN2, CXCL8, CTSD, STAT3, WNT7A, F3, MAP3K4, MMP3, PLCB2, IL33, MIF, IL1RN, APOA1, IL27, ACVR1, INHA, IL1A, GNAQ, SLC2A4, RAD50, HDAC3, SRF, IL17A, GNRH1, BMP15, MTHFR, IL23A, CFL1, LUM, SOD2, SOCS3, IL2, CD4, NR4A1, LCN2, PPARD, LDLR, CLOCK, NGF, THBS1, HSPB1, AKT2, C4A, CASR, TLR8, NFE2L2, RHOG, CTF1, OXT, MMP1, CCL2, POMC, LEPR, RASGRP1, SLC2A1, CALCA, FOXO1, ITGAM, GSTA1, TLR2, ESR2, ADIPOQ, CTLA4, CD14, CALR, CD28, STK11, GNRHR, KISS1, MAOA, INS, MTNR1A, NOS2, CD40LG, BMAL1, GZMB, TIMP1, NAMPT, BDNF, CRH, DRD2, ICAM1, ACTA2, MKNK2, ERBB2, NR3C1, VEGFB, FCGR1A, CASP9, CHPT1, APLNR, PTEN, GPER1, ACTG1, NQO1, TNF, TNFRSF25, SOD1, IGF1R, CGA, GHRL, GHRH, GCG, PF4, MMP9, SERPINE1, PGR, AMHR2, GSK3B, IGFBP3, LMNA, RASGRP2, CEBPB, IL12A, KRT18, MDM2, PPARGC1A, APLN, DNAJB1, CXCL10, IL6, COMT, BRCA1, TNFRSF11B, EDN1, INHBA, ATF4, TCF7L2, GATA4, PIN1, TPO, JUNB, LIF, NFKB1, WNT5A, ZBTB16, PDCD4, RLN2, GLP1R, LHCGR, MAPK1, XDH, ADRB3, KLK3, PDGFRA, CCK, FLNA, FSHR, LBP, CPT1A, PDE3B, IRS4, GYS2, UCN3, ADIPOR1, RAB5B, NPY, IRS1, INSL3, IAPP, HLA-DQA1, IL37, HMOX1, YWHAQ, HMGB1, FAAH, LEP, APPL1, CD36, PEX3, SREBF1, MAPK14, BCL2A1, SLC18A2, AIFM1, TNFRSF1A, ACE, SH2B3, APC, GSTM1, WNT8B, SQSTM1, ERBB4, RLN1, KNG1, ALOX15, TGFB2, IL5, IL18, ESR1, HLA-A, C9, GIP, MYH9, IL10, PTPRC, PKN2, AMH, WNT3, MTR, ADM, IGF1, HSPA6, MMP2, PECAM1, HSPA5, GHR, PTH, FOS, AKT1, GSTM3, IRS2, PTGS2, MAPK3, PLCB3, AGT, FSHB, CD74, RPS6KA1, SIRT1, FOXO3, AGER, C4BPA, REN, CD9, TNFRSF1B, VEGFA, JUN, PYY, CYP17A1, PIK3CA, ADIPOR2, PIK3R1, INSR, GSTP1, GDF9, NCOR1, ACTB, DUSP1, HSP90B1, HIF1A, BNIP3, VDR, AR, TGFB1, FAS, AKT3, MUC5AC, MTNR1B, IL6ST, PPARG, FZD3, BAX, PRDX1, TF, EGFR, IGF2, PLAT, CR1, SST, LYN, TP53, PRL, IFNG, SPP1, MAPK9
Column: 41598_2020_71418_MOESM2_ESM.xlsx-case_B2_kegg-Gene_symbol
Caption: Supplementary Information 2

Genes (147): SOD1, FOS, HIF1A, PLA2G7, STAT3, IL17A, ACE, FGB, LBP, JUNB, CR1, ALOX15, NR3C1, AR, FGA, GHRL, PRL, GCG, RARRES2, CTLA4, SST, CXCL8, RHOG, MMP1, JUN, COMT, MIF, NOS2, MYH9, IL12A, CD28, GH1, TNFRSF1B, TGFB1, PTGS2, CFL1, IGF1, SERPINE1, APLNR, SOD2, APOA1, PGR, PDGFRA, CXCL10, TCF4, LCN2, APLN, KISS1, IL6, HMOX1, EDN1, ANXA5, MAPK3, FOXO1, TNFRSF1A, ORM1, ANXA2, CCK, IL33, VDR, AGT, LEP, MAOA, RPS6KA1, F13A1, CD163, CCL2, ITGAM, IRS2, KNG1, NFKB1, PDCD4, AKT1, ATF4, PROK2, NAMPT, CD36, C3, PIK3CA, INSR, CPB2, ERBB4, IRS1, ICAM1, TP53, THBS1, MTNR1A, VEGFB, LIF, FLNA, IGF2, POMC, FOXO3, ESR1, F5, VIM, TNF, CGB5, EGFR, IL1B, FGG, ESR2, TIMP1, SERPINA1, KL, NR5A1, PF4, BMAL1, IL1RN, PROK1, MUC1, MAPK9, GHR, GPER1, CTSD, IL23A, CLOCK, IGFBP1, CAPZA1, IL1A, CASR, IL2, CGA, CD9, LYN, MAPK1, IFNG, REN, MTNR1B, IL18, PYY, MMP3, HSP90B1, TF, MAPK14, PIK3R1, VEGFA, CEBPB, INS, ERBB2, PECAM1, TGFB2, MMP9, IL10, NPY, MMP2, SOCS3
Column: 41598_2020_71418_MOESM2_ESM.xlsx-case_B2_reactome-Gene_symbol
Caption: Supplementary Information 2

Paper: PMC7477240
